Gene lists read by software from the paper's tables and supplementary files (Rummagene). Names were converted to human gene symbols, whatever the organism studied; row order is not kept.

Genes (86): ABCG2, ABHD3, ACTB, ANK3, ATF3, ATF4, ATF6, BCL2A1, CBX3, CCNA2, CCNB1, CCNB2, CCND1, CCND3, CCNE1, CCNE2, CDC25A, CDCA3, CDK2, CDK4, CDK6, CDKN1A, CDT1, CEBPA, CEBPB, CEBPG, CXCL8, DDIT3, E2F1, E2F4, E2F7, EGR1, EIF1, ERBB2, EWSR1, FST, GADD45A, GAPDH, GMNN, H2AC6, H2AC8, H2AJ, H2AX, HES1, HES2, HIRA, HMGA2, ID1, IL1B, IL6, MAGOH, MCM6, MDM2, MKI67, MMP1, MT-ND1, MYC, NANOG, NOTCH1, NOTCH2, NOTCH3, NOTCH4, PA2G4, PCNA, PDGFB, POLR2B, POU5F1, RB1, RBL1, RBL2, RPL7, RPS10, RPS26, RUNX1, SAXO6, SERPINB2, SNAI1, SNAI2, SOX2, SUZ12, TAF15, TP53, TSPYL4, VIM, WIF1, YWHAZ
Column: Table2.XLSX-MLS_402-91-Table_S2_Basic_statistics_for_all_analyzed_genes_in_MLS_402-91_MCF7_and_MSC
Caption: expressing each gene and mean single-cell expression with standard deviation, are shown in Table **S2**  Click here for additional data file

Genes (74): ABCG2, ANK3, ATF3, ATF4, ATF6, CBX3, CCNA2, CCNB1, CCNB2, CCND1, CCND3, CCNE1, CCNE2, CDC25A, CDCA3, CDK2, CDK4, CDK6, CDKN1A, CDT1, CEBPA, CEBPB, CEBPG, CXCL8, E2F1, E2F4, E2F7, EGR1, EIF1, ERBB2, EWSR1, FST, GADD45A, GAPDH, GMNN, H2AC6, H2AC8, HES1, HES2, HIRA, ID1, IL6, MAGOH, MCM6, MDM2, MKI67, MYC, NANOG, NOTCH1, NOTCH3, NOTCH4, PA2G4, PCNA, PDGFB, POLR2B, POU5F1, PROM1, RB1, RBL1, RBL2, RPL7, RPS10, RPS26, RUNX1, SAXO6, SNAI1, SNAI2, SOX2, SUZ12, TAF15, TP53, TSPYL4, VIM, YWHAZ
Column: Table2.XLSX-MCF7-Unnamed_0
Caption: expressing each gene and mean single-cell expression with standard deviation, are shown in Table **S2**  Click here for additional data file

Genes (77): ABCG2, ABHD3, ANK3, ATF3, ATF4, ATF6, CBX3, CCNA2, CCNB1, CCNB2, CCND1, CCND3, CCNE1, CCNE2, CDC25A, CDK2, CDK4, CDK6, CDKN1A, CDT1, CEBPB, CEBPG, CXCL8, E2F1, E2F4, E2F7, EGR1, EIF1, ERBB2, EWSR1, FST, GADD45A, GAPDH, GMNN, H2AC6, H2AC8, H2AJ, HES1, HES2, HIRA, ID1, IL1B, IL6, MAGOH, MCM6, MDM2, MKI67, MMP1, MYC, NANOG, NOTCH1, NOTCH3, NOTCH4, PA2G4, PCNA, PDGFB, POLR2B, POU5F1, PROM1, RB1, RBL1, RBL2, RPL7, RPS10, RPS26, RUNX1, SAXO6, SERPINB2, SNAI1, SNAI2, SOX2, SUZ12, TAF15, TP53, TSPYL4, VIM, YWHAZ
Column: Table2.XLSX-MSC-Mesenchymal_stem_cells
Caption: expressing each gene and mean single-cell expression with standard deviation, are shown in Table **S2**  Click here for additional data file

Genes (87): ABCG2, ABHD3, ACTB, ANK3, ATF3, ATF4, ATF6, BCL2A1, CBX3, CCNA2, CCNB1, CCNB2, CCND1, CCND3, CCNE1, CCNE2, CDC25A, CDCA3, CDK2, CDK4, CDK6, CDKN1A, CDT1, CEBPA, CEBPB, CEBPG, CXCL8, DDIT3, E2F1, E2F4, E2F7, EGR1, EIF1, ERBB2, EWSR1, FST, GADD45A, GAPDH, GMNN, H2AC18, H2AC6, H2AC8, H2AJ, H2AX, HES1, HES2, HIRA, ID1, IL1B, IL6, MAGOH, MCM6, MDM2, MKI67, MMP1, MT-ND1, MYC, NANOG, NOTCH1, NOTCH2, NOTCH3, NOTCH4, PA2G4, PCNA, PDGFB, POLR2B, POU5F1, PROM1, RB1, RBL1, RBL2, RPL7, RPS10, RPS26, RUNX1, SAXO6, SERPINB2, SNAI1, SNAI2, SOX2, SUZ12, TAF15, TP53, TSPYL4, TWIST1, VIM, YWHAZ
Column: Table1.xlsx-Blad1-Table_S1_Gene_information_and_primer_sequences
Caption: TP53 function, stemness, differentiation, cell signaling, and housekeeping functions (for gene details, see Table **S1**)  Click here for additional data file

Paper: PMC5263129
